Gene lists read by software from the paper's tables and supplementary files (Rummagene). Names were converted to human gene symbols, whatever the organism studied; row order is not kept.

Genes (13): BMP15, EZHIP, GRIN2A, GSPT2, HAPSTR1, MAGED1, METTL22, NUDT10, NUDT11, PMM2, TMEM114, TMEM186, USP7
Column: 41467_2023_44120_MOESM6_ESM.xlsx-Feuille_1_-_TableS6-TableS6
Caption: by r2 and in silico gene expression measures in the brain (http://www.braineac.org/, Supplementary Data **3**)  Supplementary Data 3

Genes (313): ACADM, AHCY, AHNAK, AHSA1, AIMP1, ALDOA, ANXA2, AP2A1, ARG1, ARHGDIA, ATAD3A, ATP2A2, ATP5F1A, ATP5F1B, ATP5PB, AZGP1, BCAP31, BSG, C1QBP, CACYBP, CAD, CALD1, CALR, CALU, CAND1, CAP1, CAPRIN1, CAPZA1, CAPZB, CAT, CCDC51, CCT2, CCT3, CCT4, CCT5, CCT6A, CCT7, CCT8, CDC42BPB, CDK9, CFL1, CHCHD3, CHMP5, CKB, CLTC, COPB1, CPT1A, CREB1, CSE1L, CTSD, CTTN, DARS1, DBN1, DCD, DDB1, DDX1, DDX5, DHX9, DLAT, DLD, DLST, DNAJB11, DOCK7, DPM1, DPYSL2, DSC1, DSG1, DSP, DYNC1H1, DYNC1I2, EEF1D, EEF1G, EEF2, EIF2S1, EIF3B, EIF3E, EIF3H, EIF3I, EIF3J, EIF3K, EIF3L, EIF4A1, EIF4A2, EIF4G2, EIF5A, EIF6, ENO1, EPRS1, ERLIN2, FABP5, FAF2, FASN, FDPS, FKBP4, FLNA, FSCN1, FUBP1, GAPVD1, GCN1, GSN, GTF2I, GULP1, HADHA, HADHB, HBA1, HEXIM1, HIP1, HMBOX1, HMGB1, HNRNPA0, HNRNPA1, HNRNPA2B1, HNRNPAB, HNRNPF, HNRNPH1, HNRNPK, HNRNPL, HNRNPM, HNRNPU, HSD17B4, HSP90AB1, HSP90B1, HSPA5, HSPA8, HSPA9, HSPB1, HSPD1, HSPH1, IARS1, IMMT, INA, IPO5, IPO7, IST1, JUP, KARS1, KCTD12, KCTD3, KCTD9, KHSRP, KPNB1, KTN1, LAMP1, LCN1, LDHB, LGALS3BP, LMNA, LMNB1, LMNB2, LRPPRC, LYZ, MAGED1, MAGI2, MAP1B, MARCKS, MARCKSL1, MCM7, MDH1, MPRIP, MRPS22, MSH2, MYH10, MYH9, MYL6, MYO1B, MYO1C, MYSM1, MZT2B, N4BP2, NAP1L1, NASP, NDUFS3, NEFL, NEFM, NES, NPM1, NUCLEOLIN, NUDT5, NUMA1, NUP93, OFD1, OSBP, P4HB, PABPC1, PAICS, PALMD, PARP1, PCBP1, PCNA, PDHA1, PDIA3, PDIA4, PDIA6, PFKP, PFN2, PHB1, PHB2, PHGDH, PJA2, PKM, PKP1, POLR2E, POLR2H, PPFIA1, PPFIA3, PPM1G, PPP2R1A, PRDX1, PRKDC, PRMT1, PRRC2B, PSAT1, PSMA3, PSMA4, PSMA5, PSMA6, PSMA7, PSMB7, PSMC2, PSMC3, PSMC4, PSMC5, PTMA, RAB2A, RAB7A, RAD23B, RAI14, RARS1, RBBP4, RBP1, RCN2, RELCH, RNH1, RPL10A, RPL19, RPL27, RPL7, RPL8, RPLP2, RPN1, RPS12, RPS2, RPS3, RPS3A, RPS5, RPS8, RPS9, RUVBL1, RUVBL2, SATB1, SCAMP3, SEC22B, SEC61A1, SEPTIN7, SERPINH1, SET, SF3B3, SFPQ, SFXN3, SHMT1, SLC25A13, SLC25A3, SNAP25, SNRNP200, SPCS2, SPTAN1, SPTBN1, SRSF1, ST13, STIP1, STMN1, STOML2, STRAP, STT3A, TCP1, TGM3, TKT, TMPO, TOMM70, TPI1, TPM1, TPM4, TPR, TRADD, TRIM21, TRIM28, TSC1, TUBB, TUBG1, TUBGCP2, TUBGCP3, TUBGCP4, TUBGCP5, TUFM, UBE2L3, UCHL1, USP7, VCP, VDAC1, VDAC2, VGF, VIM, VTA1, XPO1, XRCC6, YBX1, YKT6, YWHAE, YWHAG, YWHAH, YWHAQ, YWHAZ, ZMYM2
Column: 41467_2023_44120_MOESM5_ESM.xlsx-Human_SHSY5Y_Maged1IP-Limma_results_V1; 41467_2023_44120_MOESM9_ESM.xlsx-Fig_3m_Human_SHSY5Y_Maged1IP-Limma_results_V1
Caption: mice (Fig. 3e). We identified 404 potential Maged1-interacting proteins (Supplementary Results and Supplementary Data **2**)  Supplementary Data 2

Genes (1449): AAMP, AARS1, AARS2, AASS, ABCB10, ABCB7, ABCD1, ABCD3, ABCE1, ABCF1, ABCF2, ABTB3, ACAA2, ACACA, ACAD9, ACADM, ACADSB, ACAT1, ACBD3, ACLY, ACO2, ACSL3, ACTL6A, ACTN1, ACTN4, ACTR1A, ACTR2, ACTR3, ADAR, ADD1, ADRM1, ADSL, ADSS2, AFDN, AFG3L2, AGK, AGL, AGPS, AHCY, AHNAK, AHSA1, AIFM1, AIMP1, AIMP2, AIP, AK2, AKAP1, AKAP12, AKAP8L, AKR7A2, AKT1S1, ALCAM, ALDH16A1, ALDH18A1, ALDH1B1, ALDH2, ALDH3A2, ALDH7A1, ALDH9A1, ALDOA, ALMS1, ALYREF, AMOT, AMOTL2, ANAPC5, ANAPC7, ANKFY1, ANP32A, ANXA11, ANXA2, ANXA5, ANXA6, ANXA7, AP1G1, AP1M1, AP1S2, AP2A1, AP2A2, AP2B1, AP2M1, AP3B1, APEH, API5, APMAP, APRT, ARAP2, ARCN1, ARF4, ARFIP1, ARHGAP22, ARHGDIA, ARHGEF2, ARL2, ARL6IP5, ARPC1A, ARPC2, ASCC3, ASF1A, ASH2L, ASNS, ATAD1, ATAD3A, ATAD3B, ATF2, ATF7, ATF7IP, ATG16L1, ATG5, ATIC, ATL3, ATP1A1, ATP1B3, ATP2A2, ATP5F1A, ATP5F1B, ATP5F1C, ATP5IF1, ATP5PB, ATP5PO, ATP6AP1, ATP6V0A1, ATP6V0D1, ATP6V1A, ATP6V1B2, ATP6V1E1, ATP6V1H, ATPAF1, ATR, ATXN10, ATXN2L, AUP1, BABAM1, BAG2, BAG3, BAG5, BAX, BCAP31, BCS1L, BIRC6, BLMH, BNIP1, BPNT2, BRAT1, BSG, BUB1B, BUB3, BZW1, C1QBP, CACNA2D1, CACYBP, CAD, CADM1, CALCOCO2, CALD1, CALR, CALU, CAMK2D, CAND1, CANX, CAP1, CAPN1, CAPN2, CAPRIN1, CAPZA1, CAPZA2, CAPZB, CARM1, CAT, CBX3, CC2D1A, CCDC102A, CCDC22, CCDC47, CCDC51, CCDC6, CCT2, CCT3, CCT4, CCT5, CCT6A, CCT7, CCT8, CD2AP, CDC23, CDC37, CDC42BPB, CDC73, CDK2, CDK4, CDK5, CDK5RAP2, CELF1, CEP162, CEP55, CEP97, CERS2, CFL1, CFL2, CHCHD3, CHCHD4, CHD4, CHERP, CHMP1A, CHMP1B, CHMP2B, CHMP4B, CIP2A, CKAP4, CKAP5, CKB, CLCC1, CLINT1, CLNS1A, CLPTM1, CLPX, CLTA, CLTB, CLTC, CLUH, CNN3, CNOT1, CNOT3, CNP, COA3, COG8, COMT, COPA, COPB1, COPB2, COPE, COPG1, COPG2, COPS2, COPS4, COPZ1, COQ5, CORO1C, COX15, COX4I1, COX6C, COXFA4, CPNE3, CPSF3, CPSF6, CPSF7, CPVL, CREB1, CRKL, CRTAP, CS, CSDE1, CSE1L, CSK, CSNK1A1, CSNK2A1, CSNK2A2, CSNK2B, CSTF1, CSTF3, CTBP1, CTNNA1, CTNNB1, CTNND1, CTPS1, CTSD, CTTN, CTTNBP2NL, CUL1, CUL3, CUL4B, CUL5, CYB5R3, CYC1, CYFIP1, DAP3, DARS1, DARS2, DBN1, DBNL, DBT, DCAF7, DCP1A, DCPH1, DCTN1, DCTN2, DCUN1D5, DDB1, DDOST, DDX1, DDX17, DDX21, DDX39B, DDX3X, DDX46, DDX5, DDX6, DFFA, DHFR, DHX15, DHX30, DHX9, DIAPH1, DIS3, DLAT, DLD, DLG1, DLST, DMD, DNAAF5, DNAJA1, DNAJA2, DNAJA3, DNAJB1, DNAJB11, DNAJB12, DNAJB6, DNAJC11, DNAJC19, DNAJC7, DNAJC8, DNM1L, DNM2, DOCK7, DOHH, DPM1, DPP3, DPYSL2, DPYSL3, DRG1, DSC1, DSG1, DSG2, DSP, DUT, DYNC1H1, DYNC1I2, DYNC1LI1, DYNC1LI2, DYNLL1, EAPP, EARS2, ECH1, ECHDC1, ECHS1, EDC4, EEA1, EEF1A1, EEF1A2, EEF1B2, EEF1D, EEF1E1, EEF1G, EEF2, EFTUD2, EHD1, EHD4, EIF2B1, EIF2B2, EIF2B3, EIF2S1, EIF2S2, EIF3A, EIF3B, EIF3D, EIF3E, EIF3G, EIF3H, EIF3I, EIF3J, EIF3K, EIF3L, EIF3M, EIF4A1, EIF4A2, EIF4A3, EIF4E, EIF4G1, EIF4G2, EIF4H, EIF5A, EIF5B, ELAVL1, ELOC, ELP1, EMC1, EMC2, EMC7, EMC8, EMD, ENAH, ENO1, ENSA, EPB41L2, EPB41L3, EPHX1, EPRS1, ERCC2, ERGIC1, ERLIN1, ERLIN2, ERP44, ESD, ESYT1, ETF1, ETFA, ETFB, EXOC3, EXOC4, EXOC5, EXOSC10, EXTL3, EZR, FAF1, FAF2, FAM120A, FAM50A, FANCI, FAR1, FARSA, FARSB, FASN, FASTKD4, FDFT1, FDPS, FEN1, FERMT2, FH, FHL3, FKBP3, FKBP4, FKBP5, FKBP8, FLII, FLNA, FLNB, FLOT1, FLOT2, FNBP4, FOXO3, FTH1, FUBP1, FUBP3, FUNDC2, FUS, FXR1, G3BP1, G3BP2, G6PD, GADD45GIP1, GALK1, GALNT2, GANAB, GAPVD1, GART, GCC2, GCDH, GCLM, GCN1, GDI1, GDI2, GEMIN4, GEMIN5, GET4, GFM1, GFPT1, GIGYF2, GLA, GLRX3, GLS, GLUD1, GMDS, GMPS, GNAI3, GNE, GOLGA2, GOLGA3, GOLIM4, GOLPH3, GOT1, GOT2, GPD2, GPHN, GPI, GPS1, GRB2, GRPEL1, GRSF1, GRWD1, GSPT1, GSTO1, GTF2F2, GTF2I, GTF3C3, GTF3C5, GULP1, GYS1, HACD3, HADH, HADHA, HADHB, HARS1, HAT1, HAUS6, HAX1, HCFC1, HDAC1, HDAC2, HDDC2, HDGF, HDLBP, HEATR1, HECTD1, HELLS, HEXIM1, HGS, HIP1, HIP1R, HK1, HK2, HLA-C, HLTF, HM13, HMBOX1, HMGB1, HMGB3, HMGCS1, HMMR, HMOX2, HNRNPA0, HNRNPA1, HNRNPA2B1, HNRNPA3, HNRNPAB, HNRNPC, HNRNPD, HNRNPDL, HNRNPF, HNRNPH1, HNRNPH2, HNRNPH3, HNRNPK, HNRNPL, HNRNPM, HNRNPR, HNRNPU, HNRNPUL1, HOOK3, HPRT1, HSD17B10, HSD17B11, HSD17B12, HSD17B4, HSP90AA1, HSP90AB1, HSP90B1, HSPA4, HSPA4L, HSPA5, HSPA8, HSPA9, HSPB1, HSPD1, HSPH1, HTT, HUWE1, HYOU1, IARS1, IARS2, IDE, IDH1, IDH2, IDH3A, IDH3B, IGBP1, IGF2BP1, IGF2R, IKBIP, ILF2, ILF3, ILKAP, IMMT, IMPDH2, INTS10, INTS13, INTS14, INTS7, IPO11, IPO5, IPO7, IPO8, IPO9, IQGAP1, IQGAP2, IRAK1, IRF2BP1, IRF2BP2, IRS4, IST1, ITGB1, ITIH3, JUP, KARS1, KCTD12, KCTD15, KCTD3, KCTD9, KDM1A, KHSRP, KIF11, KIF2C, KIF4A, KIF5B, KIF7, KLC2, KLC4, KPNA1, KPNA2, KPNB1, KTN1, KYAT3, LAMP1, LAMP2, LANCL1, LAP3, LARP1, LARP4B, LARS1, LARS2, LAS1L, LBR, LCLAT1, LDHA, LDHB, LETM1, LIN7C, LMAN1, LMAN2, LMF2, LMNA, LMNB1, LMNB2, LRATD2, LRCH3, LRPPRC, LRRC40, LRRC47, LRRC59, LRRFIP1, LSM12, LSM2, LTA4H, LUC7L3, LYN, LYZ, M6PR, MAD2L1, MAGED1, MAGED2, MAGED4, MAP1B, MAP4, MAP7D3, MAPK1, MAPK14, MAPRE1, MARCKS, MAT2A, MATR3, MCCC2, MCM2, MCM3, MCM4, MCM5, MCM6, MCM7, MCTS1, MDH1, MDH2, MDN1, METAP2, MFAP1, MGARP, MIA3, MICU1, MID1, MLEC, MORF4L1, MPP2, MPRIP, MRE11, MRI1, MRPL1, MRPL11, MRPL13, MRPL3, MRPL37, MRPL38, MRPL39, MRPL42, MRPL44, MRPS10, MRPS18B, MRPS22, MRPS26, MRPS27, MRPS31, MRPS34, MRPS7, MRPS9, MSH2, MSH6, MSI1, MSN, MSTO1, MT-CO2, MTA2, MTARC1, MTCH2, MTHFD1, MTHFD1L, MTHFD2, MTOR, MTPAP, MTREX, MTX1, MYH10, MYH14, MYH9, MYL6, MYO1B, MYO1C, MYO6, MYSM1, N4BP2, NAA10, NAA15, NAA30, NAA50, NAMPT, NANS, NAP1L1, NAP1L4, NAPA, NASP, NBN, NCAPD2, NCAPG, NCAPH, NCBP1, NCKAP1, NCLN, NCOA5, NDE1, NDRG1, NDUFA10, NDUFA12, NDUFA5, NDUFA6, NDUFAF2, NDUFB10, NDUFB4, NDUFB5, NDUFB9, NDUFS1, NDUFS2, NDUFS3, NDUFS4, NDUFS6, NDUFS7, NDUFV1, NEFL, NEFM, NELFA, NIPSNAP2, NKRF, NNT, NOC2L, NOC4L, NOLC1, NONO, NPEPPS, NPLOC4, NPM1, NRAS, NRDC, NSDHL, NSF, NSUN2, NT5C3A, NT5DC1, NTPCR, NUCLEOLIN, NUDC, NUDT11, NUDT12, NUDT21, NUDT5, NUFIP2, NUMA1, NUP107, NUP133, NUP153, NUP155, NUP160, NUP188, NUP205, NUP210, NUP214, NUP50, NUP54, NUP85, NUP88, NUP93, NUP98, OAT, OBI1, OCIAD1, OFD1, OGA, OGDH, OGT, OLA1, OPA1, ORC4, OSBP, OTUB1, OTULIN, OXA1L, OXSR1, P3H1, P4HB, PA2G4, PABPC1, PABPC4, PAF1, PAICS, PALMD, PARP1, PAWR, PBDC1, PCBP1, PCBP2, PCM1, PCMT1, PCNA, PCNP, PCNT, PCYOX1, PDCD5, PDCD6IP, PDE8A, PDHA1, PDHB, PDHX, PDIA3, PDIA4, PDIA6, PDK3, PDS5A, PDXDC1, PDXP, PEBP1, PELO, PEX14, PEX5, PFAS, PFKL, PFKM, PFKP, PFN1, PGAM1, PGAM5, PGD, PGK1, PGM2, PGRMC1, PGRMC2, PHB1, PHB2, PHGDH, PI4KA, PICALM, PIGK, PIGR, PIK3R1, PIN1, PIP5K1A, PITPNB, PJA1, PJA2, PKM, PKN2, PLEC, PLOD1, PLS3, PMPCB, PNP, PNPT1, POLD1, POLDIP2, POLDIP3, POLR1C, POLR2A, POLR2B, POLR2E, POLR2H, POLR3B, POLRMT, POM121C, PON2, POR, PPA1, PPAT, PPFIA1, PPFIA3, PPIA, PPIB, PPID, PPIF, PPM1B, PPM1G, PPP1CA, PPP1CC, PPP1R12A, PPP2CA, PPP2R1A, PPP2R1B, PPP2R2A, PPP3CA, PPP4C, PPP4R3A, PPP6C, PPP6R3, PPT1, PRDX1, PRDX2, PRDX4, PRDX6, PREP, PRKAG1, PRKAR1A, PRKAR2A, PRKCSH, PRKD1, PRKDC, PRMT1, PRMT5, PRPF19, PRPF3, PRPF4, PRPF40A, PRPF8, PRRC1, PRRC2A, PRRC2B, PRRC2C, PRUNE1, PRXL2A, PSAT1, PSMA1, PSMA2, PSMA3, PSMA4, PSMA5, PSMA6, PSMA7, PSMB1, PSMB2, PSMB4, PSMB5, PSMB6, PSMB7, PSMC1, PSMC2, PSMC3, PSMC4, PSMC5, PSMC6, PSMD1, PSMD10, PSMD11, PSMD12, PSMD13, PSMD14, PSMD2, PSMD3, PSMD4, PSMD6, PSMD8, PSMD9, PSME1, PSME3, PSPC1, PTBP1, PTCD3, PTGES2, PTGR3, PTPN1, PUF60, PUM1, PWP1, PYCR1, PYCR2, PYCR3, PYGB, PYGL, QKI, QRICH1, RAB10, RAB11B, RAB13, RAB14, RAB18, RAB1A, RAB1B, RAB24, RAB29, RAB2A, RAB35, RAB3GAP1, RAB3GAP2, RAB6A, RAB7A, RAB8A, RAB9A, RABEP1, RABGGTB, RACK1, RAD23B, RAD50, RAE1, RAI14, RALA, RAN, RANBP1, RANBP2, RANBP9, RANGAP1, RAP2B, RARS1, RBBP4, RBBP7, RBM14, RBM17, RBM20, RBM25, RBM26, RBM39, RBM4, RBMX, RBX1, RCC2, RCN1, RCN2, RCOR1, RDH11, RDX, RELCH, RFC3, RFC5, RHOT2, RIF1, RMDN3, RNF2, RNF20, RNF40, RNH1, RNPEP, RO60, RPA1, RPAP3, RPL10, RPL10A, RPL11, RPL12, RPL13, RPL13A, RPL18, RPL19, RPL21, RPL22, RPL23, RPL23A, RPL24, RPL27A, RPL28, RPL3, RPL30, RPL34, RPL35A, RPL38, RPL4, RPL5, RPL6, RPL7, RPL7A, RPL8, RPLP2, RPN1, RPN2, RPS10, RPS11, RPS13, RPS15A, RPS16, RPS17, RPS18, RPS19, RPS2, RPS20, RPS23, RPS3, RPS3A, RPS4X, RPS5, RPS7, RPS8, RPS9, RPSA, RRAS2, RRBP1, RRM1, RTCB, RTN4, RTRAF, RUVBL1, RUVBL2, S100A9, SAAL1, SACM1L, SAE1, SAMHD1, SAMM50, SARNP, SARS2, SART3, SATB1, SBSN, SCAMP3, SCARB1, SCARB2, SCD, SCFD1, SCO2, SCRIB, SDF4, SDHA, SDHB, SEC16A, SEC22B, SEC23A, SEC23IP, SEC31A, SEC61A1, SEC61B, SEPTIN11, SEPTIN7, SERPINB12, SERPINB3, SERPINB6, SERPINH1, SET, SF3A1, SF3A3, SF3B1, SF3B2, SF3B3, SFPQ, SFXN1, SFXN4, SH3GL1, SH3GLB1, SHCBP1, SHKBP1, SHMT2, SHTN1, SIGMAR1, SIRT1, SKA1, SKA2, SKA3, SKIC2, SKIC3, SKIC8, SKP1, SLC12A2, SLC16A1, SLC1A5, SLC25A1, SLC25A11, SLC25A12, SLC25A13, SLC25A17, SLC25A24, SLC25A3, SLC25A4, SLC25A5, SLC25A6, SLC27A4, SLC29A1, SLC38A2, SLC3A2, SLC7A5, SLIRP, SLK, SMARCAD1, SMARCC1, SMARCE1, SMC1A, SMC2, SMC3, SMC4, SMC5, SMC6, SMPDL3B, SNAP23, SNAP29, SND1, SNRNP200, SNRNP40, SNRPA, SNRPA1, SNRPD2, SNU13, SNW1, SNX2, SNX27, SNX5, SNX6, SNX9, SOD1, SORT1, SPATS2, SPCS2, SPTAN1, SPTBN1, SPTLC1, SQSTM1, SRF, SRM, SRP14, SRP54, SRP68, SRPRA, SRPRB, SRRM2, SRSF1, SRSF3, SRSF9, SSB, SSBP1, SSR1, SSR4, ST13, STAT1, STAU1, STIP1, STK26, STMN1, STOML2, STRAP, STRN, STT3A, STX12, STX2, STX5, STX7, SUB1, SUCLA2, SUCLG1, SUCLG2, SUGT1, SUMO1, SUPT5H, SYNCRIP, TACO1, TAF15, TALDO1, TARDBP, TARS1, TBC1D15, TBC1D4, TBC1D7, TBCA, TBCB, TBL2, TCAF1, TCERG1, TCF12, TCOF1, TCP1, TECR, TELO2, TFAM, TFG, TFIP11, TFRC, TGM3, THOC2, THOC3, TIMM21, TIMM29, TIMM44, TIMM50, TIMMDC1, TIPRL, TKT, TLN1, TM9SF2, TM9SF3, TMED10, TMED2, TMED3, TMED9, TMEM160, TMEM165, TMEM33, TMEM43, TMPO, TMX1, TMX3, TOM1, TOMM40, TOMM70, TOR1AIP1, TOR3A, TP53BP1, TPD52L2, TPI1, TPM3, TPM4, TPR, TRABD, TRADD, TRAP1, TRAPPC8, TRIM21, TRIM24, TRIM28, TRIM3, TRIM32, TRIP13, TRMT10C, TRPS1, TRRAP, TSC1, TSC2, TTC1, TTC27, TTF2, TUBB, TUBB4A, TUBB6, TUBG1, TUFM, TXLNA, TXLNG, TXN, TXNDC5, TXNDC9, U2SURP, UBA1, UBA2, UBA5, UBA6, UBE2K, UBE2L3, UBE2M, UBE3A, UBR4, UBR5, UBXN1, UCHL5, UCK2, UFL1, UGGT1, UGP2, UMPS, UNC45A, UPF1, UQCR10, UQCRC1, UQCRC2, UQCRFS1, USO1, USP10, USP5, USP7, USP9X, UTP14A, UTRN, VAC14, VAMP3, VAMP7, VAPA, VAPB, VARS1, VBP1, VCL, VCP, VDAC1, VDAC2, VDAC3, VIM, VPS26A, VPS29, VPS35, VPS45, VPS4A, VTA1, WARS1, WDR1, WDR11, WDR13, WDR18, WDR26, WDR48, WDR5, WDR6, WDR75, WDR77, WDR82, WDR91, XAB2, XPO1, XPO4, XPO5, XPOT, XRCC5, XRCC6, YARS1, YBX1, YBX3, YEATS4, YME1L1, YTHDF2, YWHAB, YWHAE, YWHAG, YWHAH, YWHAQ, YWHAZ, ZC3H15, ZCCHC8, ZFR, ZMPSTE24, ZMYM2, ZNF326, ZNHIT6
Column: 41467_2023_44120_MOESM5_ESM.xlsx-Human_HEK_Maged1IP-gene_name; 41467_2023_44120_MOESM9_ESM.xlsx-Fig_23_Human_HEK_Maged1IP-gene_name
Caption: mice (Fig. 3e). We identified 404 potential Maged1-interacting proteins (Supplementary Results and Supplementary Data **2**)  Supplementary Data 2

Genes (369): ACER1, ACER2, ACOT6, ACSS3, ACTN1, ADAMTS15, ADAMTS8, ADAT2, ADGB, ADGRF5, ADGRG5, ADGRV1, AGBL3, ALPK3, ANKFN1, ANKUB1, ANTXR2, ARHGEF33, ARMC3, ARPC3, ARPP19, ATAD2, ATP2A1, ATR, AVP, B3GNT4, BAIAP3, BANP, BBS12, BCAS1, BDH2, BNIP5, BRCA2, BRIP1, BTLA, BUB1, C1QL3, C20orf96, C22orf15, C2CD4C, C7orf57, CA4, CA7, CABCOCO1, CACNA1S, CADM4, CALB2, CAMK2N2, CAPN6, CCDC121, CCDC9, CD109, CD24, CD274, CD46, CD59, CDCA4, CDCA8, CDCP1, CEND1, CENPS-CORT, CFAP141, CFAP300, CFAP44, CFAP46, CFAP47, CFAP54, CFAP61, CFAP65, CFAP70, CFAP96, CHGA, CHRNA4, CHRNA6, CHST14, CLMB, CMTR2, CNGB1, CNIH3, CNTNAP3, COL5A3, COL6A5, COX5B, CPLX2, CRB1, CRB2, CRYAB, CWC15, CX3CL1, DAGLA, DCDC2, DCX, DEF6, DMP1, DNAAF3, DNAH1, DNAH11, DNAH2, DNAH3, DNAH5, DNAH7, DNAI2, DNAI3, DPF3, DPYD, DRC3, DYNC2H1, DYNLT1, ECT2L, EFNA3, EPHA2, ESR2, EXPH5, EZHIP, FA2H, FAM111A, FBLN1, FBN1, FBXL13, FES, FEZF1, FGF11, FHDC1, FOXR2, GABRG1, GAL, GALR1, GAMT, GCK, GCNT1, GDA, GLIS1, GNB4, GPR17, GPR52, GRAMD1C, GTF2A1L, GULP1, GYPC, H4C14, HAVCR2, HBA2, HDC, HFE, HIVEP3, HLA-DMA, HMGA2, HOPX, HR, HRK, HTR1D, IGLON5, IL36G, INHBA, INPP5J, INSRR, INTU, IQCJ-SCHIP1, IQUB, ITGA2B, KATNAL2, KCNA5, KCNMB1, KIAA1217, KIF24, KIF5A, KIF6, KLF4, KLHL13, KRT77, L1TD1, LAMC3, LCA5L, LEF1, LIMK1, LMCD1, LRP2, LRRC46, LRRC51, LRRC9, LRRTM1, LY75-CD302, MAGED1, MAK, MAL, MAOB, MAPK15, MBP, MCRIP2, MCTP1, MCUB, MEGF6, MICOS10-NBL1, MOBP, MORF4L1, MTCP1, MXRA8, MYBL2, MYRF, NDN, NDUFAF2, NEK10, NEK5, NET1, NEXN, NGB, NGF, NKAIN3, NMBR, NNAT, NOX4, NPY2R, NTRK1, NUBPL, OCLN, ODAD1, ODAD4, OPRK1, OTP, OVGP1, PACRGL, PALM2AKAP2, PARP3, PCP4, PCP4L1, PDSS1, PEMT, PERP, PGAP1, PI16, PIANP, PIR, PLEKHF2, PLXDC1, PMFBP1, PNMA1, PNP, POGLUT3, PON3, PPARD, PRKCD, PRKG1, PRLHR, PROKR2, PRR30, PRRG4, PSTPIP1, PTGER3, PTK2B, PTPN20, R3HDM2, RAB3B, RABEP2, RAC2, RAD18, RAMP2, RASSF9, RBM4, RET, RFLNA, RGS16, RHOG, RMDN1, RNF122, RNF138, RNF8, RRAD, RSPH4A, RSRC2, RTBDN, RTL4, RXFP3, SACK1D, SATB2, SAXO2, SCEL, SCML4, SCN9A, SCRG1, SDC1, SEMA3A, SERF1B, SERHL2, SH3D19, SHANK3, SHISA6, SLC16A11, SLC17A8, SLC22A5, SLC25A23, SLC25A35, SLC28A3, SLC5A3, SLC9B2, SLCO2A1, SMC1A, SMTN, SNAI2, SOX10, SP2, SPAG16, SPAG6, SPATA17, SPATA2L, SPC24, SPINT2, SPMIP6, SSC4D, STARD6, STIL, STK26, STK33, STMN4, SULF1, SYNPO2, SYNPR, SYPL2, SYT10, SYTL4, TEDC1, TERT, TEX52, THBS2, TLCD3B, TM4SF1, TMC4, TMC6, TMEM108, TMEM212, TNC, TNFAIP3, TNFRSF12A, TPM2, TPX2, TRAIP, TRAPPC8, TRH, TRIM16, TRIP6, TRIQK, TRPC5, TSTD2, TTC16, TTC22, TTLL3, TTLL6, TTLL9, TXNIP, UBXN10, UNC5CL, UNC5D, UPF3A, UTP3, VIT, VWA5B1, WDR49, WNT9B, XKRX, YBX1, ZBTB48, ZDBF2, ZDHHC23, ZFHX2, ZNF101, ZNF366, ZNF385B, ZNF385C, ZNF44, ZNF474
Column: 41467_2023_44120_MOESM4_ESM.xlsx-Curated_gene_sets_logFC0_5-Unnamed_1; 41467_2023_44120_MOESM9_ESM.xlsx-Fig_3d_Curated_genes_logFC0_5-Unnamed_1
Caption: To identify the molecular mechanisms linking Maged**1**  Supplementary Data 1

Paper: PMC10733359
